Source: Rummagene, which extracts columns of genes from supplementary tables. Genes are given as human symbols even where the study used another organism, and not in the table's order.

Genes (5): CDK16, CDH1, VIM, GAPDH, TP53
Column: 41598_2025_Article_92537.nxml-Table_1-Genes

Paper: PMC11894147
